Paper: PMC12636911
Source: Rummagene, which extracts columns of genes from supplementary tables. Genes are given as human symbols even where the study used another organism, and not in the table's order.

Column: jitc-13-11-s004.xlsx-Sheet1-Terminal_Tex_2021_Zhang_et_al
Genes (30): ENTPD1 CXCR6 FAM3C IFNG ETV1 RBPJ HAVCR2 CTLA4 TOX DUSP4 TOX2 FASLG CD74 CCL3 TNFRSF18 LAYN IL2RG TIGIT CSF1 KRT86 GEM ZBED2 IL2RA TNFSF4 NAMPT TNFRSF9 CXCL13 GZMB CD70 IL2RB

Column: jitc-13-11-s004.xlsx-Sheet1-GZMK_Tex_2021_Zhang_et_al
Genes (28): PRDM1 IFNG CCL5 CXCR6 TNFRSF9 LYST PDCD1 GZMA CCL3L3 CCL3 TRPS1 VCAM1 NAMPT TOX EOMES TNFSF4 CXCL13 CCR5 GZMK HLA-DRB1 TSC22D1 HAVCR2 CD27 CD74 DUSP4 HLA-DQA1 CCL4 CTLA4

Column: jitc-13-11-s004.xlsx-Sheet1-Tpex_Score_2021_Eberhardt_et_al
Genes (5): CCR7 LEF1 XCL1 GPR183 TCF7

Column: jitc-13-11-s004.xlsx-Sheet1-Cytotoxic_Score_Teff_2021_Zhang_et_al
Genes (23): C1orf21 GZMM GZMB PLEK CXCR2 GZMA PRSS23 FGR CMKLR1 TBX21 NKG7 KLF2 KLF3 CX3CR1 CXCR1 GNLY FGFBP2 FCGR3A S1PR5 GZMH ASCL2 ZEB2 KLRD1

Column: jitc-13-11-s004.xlsx-Sheet1-Trm_Score_2021_Zhang_et_al
Genes (14): IL7R ANXA1 TSC22D3 ZFP36L2 CXCR4 ZFP36 FTH1 GPR183 BTG1 RGCC LMNA TNFAIP3 PABPC1 CD55

Column: jitc-13-11-s004.xlsx-Sheet1-Tstr_Score_2023_Chu_et_al
Genes (29): TNFSF9 DNAJA4 HSP90AA1 BAG3 FKBP4 DUSP1 HSPA8 HSPA1B PPP1R15A DNAJB4 ZFAND2A UBC DNAJB1 CHORDC1 SERPINH1 HSPE1 UBB HSPA1A HSPA6 JUN HSPD1 RGS2 CACYBP DNAJA1 HSPH1 MRPL18 NR4A1 HSP90AB1 HSPB1

Column: jitc-13-11-s004.xlsx-Sheet1-Tumor_specific_score_2021_Oliveira_et_al
Genes (71): HLA-DMA FAM3C ABHD6 DNPH1 HLA-DRB1 CSF1 ZBED2 LAG3 TNFSF4 HLA-DPA1 CHST12 MS4A6A CXCL13 MCM5 PDCD1 HLA-DRA FXYD2 HIPK2 AKAP5 CXCR6 HOPX PRF1 ELAPOR1 INPP5F CLIC3 GOLIM4 SLC2A8 SNAP47 MYO1E TOX CTLA4 IGFLR1 TYMS HAVCR2 TOX2 CCDC50 TUBB NUDT1 PLPP1 CKS1B GEM ACP5 CD27 GNG4 MYL6B ADGRG1 KRT86 LAYN RDH10 LSP1 MTSS1 VCAM1 NUSAP1 NMB SIT1 LMCD1 CD70 SLC1A4 CDKN2A AFAP1L2 HLA-DQA1 PON2 CD38 HMOX1 PTMS GALNT2 ENTPD1 CAV1 TNS3 PYCARD TSHZ2

Column: jitc-13-11-s004.xlsx-Sheet1-Response_related_Trm_signature
Genes (8): HSPA1A CXCR6 ISG15 IL7R ZNF683 SH3BGRL3 RBPJ STAT1

Column: jitc-13-11-s006.xlsx-Sheet1-Gene
Genes (7): SERPINA1 GDF15 ERN1 ACTB SAA1 SLPI DDIT3
